Paper: PMC3483236
Source: Rummagene, which extracts columns of genes from supplementary tables. Genes are given as human symbols even where the study used another organism, and not in the table's order.

Column: 1752-0509-6-61-S3.xls-updated_AF1-Unnamed_8
Caption: and the miRNA/mRNA expression data with the linear regression models (Equations 1, 2, and **3**)  Additional file 3Table S1The edges of the human cancer combinatorial gene regulation network  Click here for file
Genes (108): TFRC, MET, MYC, LIFR, NSD3, MITF, BRD3, ARHGEF12, GPC3, MSI2, EXT1, SET, HIP1, JAZF1, SDHC, MYH9, ZNF384, TNFAIP3, CARS1, RAP1GDS1, NUP214, COL1A1, HRAS, ETV5, LPP, EXT2, RARA, WAS, CD74, PAX8, HMGA2, CREB3L2, NFIB, BTG1, EPS15, ARNT, PTEN, EGFR, MSH6, NIN, EWSR1, USP6, LCP1, DDIT3, FANCF, TSC1, SRSF3, GOLGA5, LHFPL6, NOTCH2, TPM3, SLC45A3, SUZ12, MLLT6, CBL, EZH2, MEN1, RUNX1, FOXO1, CCND3, PRKAR1A, FBXW7, NRAS, GATA3, PCM1, ELF4, CLTC, SMARCB1, NPM1, BIRC3, GPHN, CTNNB1, PMS2, PPARG, JUN, CHN1, TP53, HERPUD1, FH, TOP1, CCND1, SFPQ, ERBB2, MLH1, NCOA1, KMT2A, ACSL3, HOXA9, PICALM, MSN, TAF15, RPN1, DDX5, FOXO3, CDKN2C, TCF12, AKT1, SYK, CBFB, TFE3, BRD4, PBX1, DICER1, RPL22, NONO, TRIM27, MAFB, FGFR1
